Paper: PMC3961643
Gene lists read by software from the paper's tables and supplementary files (Rummagene). Names were converted to human gene symbols, whatever the organism studied; row order is not kept.

Column: supp_M114.548651_jbc.M114.548651-2.xlsx-Downregulated_n_73-GeneSymbol
Caption: Supplemental Data
Genes (52): ADTRP, AGXT, AIF1, AP2A1, APLNR, AREG, ATP2A3, CABLES1, CCL15, CD24, CD52, CFAP251, COL15A1, DHX30, DLL3, DMKN, DOK2, EVI2A, EYA1, FAIM, FCER1A, FNDC3B, FOXL2, GBP2, GLYATL1, GPR3, GRAMD1A, HBB, HSPA6, IL6, IQSEC2, KHK, KIR3DL3, L3MBTL3, LONRF2, LRFN3, LSP1, MAP6D1, MBD2, MT-ND6, MYH7B, PAK6, PLCG1, RBFOX2, SFN, SLC25A44, SLC6A19, SP110, TMTC1, TRIM26, TRIM38, TTN

Column: supp_M114.548651_jbc.M114.548651-2.xlsx-Upregulated_n_94-GeneSymbol
Caption: Supplemental Data
Genes (71): ABAT, ABCB10, ACSM1, ADD2, ALAS2, AMY1C, APPL2, ARID4A, ARL13B, BANK1, CCDC144A, CD209, CEP68, CRYM, CSF2RA, CSPG4, EMILIN2, ENDOD1, EPB42, FAM8A1, FAXDC2, FHL2, FKBP1B, GIPR, GIT2, HDC, INSIG1, ITLN2, LAMP2, LBH, LOXL2, LRRC7, MT1F, MT1M, MYNN, MYT1, NFE2L3, NKX3-1, NPY1R, NSD2, PAGE2, PAGE2B, PANX2, PEAR1, PGLYRP4, PLAAT3, PPARA, PPM1B, RAP2A, RASD1, RCAN3, RELN, RHOU, RIMS4, RNF215, S1PR3, SLC25A37, SLC2A5, SLC40A1, SLC4A1, STPG4, SWT1, TENT5C, TIMP4, TRIM23, WDFY1, WDR5B, WIPI1, ZC3H12D, ZFHX3, ZNF850

Column: supp_M114.548651_jbc.M114.548651-1.xlsx-Downregulated_2_fold_n_698-GeneSymbol
Caption: Supplemental Data
Genes (483): A1BG, ABCA8, ABCC6, ABCD3, ABR, ACAD10, ACAD11, ACADSB, ACOT8, ADGRE2, ADM2, ADRB1, AEBP1, AGA, AHNAK, AIF1, AIF1L, AIG1, AJUBA, AKR1C1, AKR1C3, AKR7L, ALDH1A1, ALDH1A2, ALDH2, ANKEF1, ANKMY1, ANKRA2, ANKRD26, ANXA1, ANXA9, APH1B, APOBEC3B, APOBEC3F, APOL4, APOL6, AR, ARHGAP6, ARHGDIB, ARHGEF40, ARL4A, ASAP3, ASNS, ATF3, ATG2B, ATL3, ATP2B4, ATRIP, AVL9, B9D1, BACH1, BAIAP2, BAX, BBS12, BCL11A, BCL2L13, BOLA2B, BRIP1, C17orf100, C1QTNF3, C1orf56, C1orf74, C8orf58, CA13, CAB39, CALB1, CALN1, CAMK2D, CARD6, CAVIN1, CC2D2A, CCDC134, CCDC142, CCDC157, CCDC18, CCDC74B, CCDC92, CCM2, CD19, CD24, CD302, CD52, CD53, CDC42BPG, CEBPB, CEP41, CEP55, CERCAM, CFAP161, CFAP251, CFH, CFHR3, CFLAR, CHAC1, CHP2, CHRNA5, CISH, CITED1, CKLF, CKMT1A, CLIC4, CMC4, CNOT12, COL15A1, COL4A2, COLGALT2, COQ4, CPT2, CTBP2, CTH, CTHRC1, CTPS2, CTSC, CTSH, CTSV, CYBB, CYP2F1, DAND5, DAPP1, DCP1B, DDIT4, DEPDC5, DHH, DIPK1A, DMKN, DOCK2, DPH3, DPP8, DRAM2, E2F5, ECHDC3, EDEM1, EGR1, EID2B, EMP3, EPAS1, EPB41, EPB41L2, EPHB6, ERO1A, ERV3-1, ESPNL, ESYT1, ETV4, ETV5, EVI2A, FADS1, FAM107B, FAM149B1, FAM185A, FAM216A, FAR2, FBXL18, FBXO16, FCER1A, FCGR2A, FCGR2C, FIBCD1, FILIP1L, FKBP9, FNBP1, FOXA1, FOXA3, FOXK2, FUBP1, G6PC3, GAB2, GABBR2, GALNS, GBA1, GBE1, GDF11, GDF15, GIPC3, GK5, GLCCI1, GLRX, GLYATL1, GMFG, GON7, GP6, GPR20, GPR3, GPT2, GRB10, H1-2, H1-3, H1-4, H3C2, HACD1, HADH, HAMP, HERPUD1, HOMER1, HOMER3, HOXB8, HPS3, HRC, HS3ST3A1, HSD17B12, HYCC1, ICAM1, ID1, IFNAR2, IFT81, IFT88, IKZF2, IL18, IL20RB, IL40, IL6, INPP1, INPP5J, IRAK1BP1, ISG20, ITGA5, ITGAM, ITPR3, JMJD6, KCNE3, KLC2, KLF2, KRCC1, KRT222, LAPTM4B, LEPR, LGALS1, LGALS12, LGALS9, LGALS9C, LHPP, LIMA1, LIMS2, LIPT2, LIX1L, LMTK1, LOC389831, LOC728392, LPCAT1, LPCAT4, LRRC24, LRRC39, LRRC61, LRRC75B, LRRC8C, LRRCC1, LYG1, MAP1A, MAP3K10, MAP6D1, MBTPS2, MCFD2, MECOM, MED23, MEF2C, MET, MFAP3, MINDY4, MIPEP, MLKL, MLLT11, MLYCD, MOCOS, MORN1, MR1, MS4A4A, MSANTD2, MSN, MTFMT, MTHFD2, MXRA7, MYADM, MYH3, MYH7B, NAB2, NANOS1, NAV2, NCR1, NEK6, NET1, NEURL2, NFATC1, NIBAN1, NKIRAS1, NMU, NOTCH2, NPEPL1, NPL, NPW, NQO2, NUCB2, NUMBL, NUPR1, NXPH3, ODF2, PALM3, PALMD, PANX1, PAQR9, PCED1B, PCGF2, PCK2, PDE4DIP, PDE9A, PDLIM2, PDLIM5, PFKM, PHGDH, PIM1, PIM2, PKM, PLEKHA5, PLEKHG2, PLEKHO1, PLK3, PLK5, PLPP3, PLPPR3, PLXND1, PMAIP1, POGLUT3, POLM, PPM1N, PPP1R1C, PPP1R26, PPP2R3B, PQBP1, PRB4, PRH2, PROCR, PRSS2, PRSS8, PSAT1, PTCD3, PTGDR2, PTPDC1, PTPN4, PTPRH, PTPRS, PURB, PYCARD, PYDC1, RAB11FIP1, RAB13, RAB30, RAB31, RAB4B, RABGAP1L, RABGGTB, RAD54B, RASGRP2, RASL10A, RBM47, RCOR2, RCSD1, REM2, RNF125, RNF217, RNF41, RNF43, RSPH3, RTN3, RTN4RL1, RUNX1, RWDD2B, S100A11, S100A16, S100A4, SACK1A, SALL2, SAMSN1, SCAND3, SDCCAG8, SEL1L3, SERPINB9, SERPINI1, SESN2, SETD7, SFN, SH2B3, SH2D2A, SLC12A4, SLC1A5, SLC25A45, SLC26A2, SLC27A2, SLC2A14, SLC2A3, SLC30A5, SLC33A1, SLC38A10, SLC38A2, SLC7A11, SLC7A5, SLCO2B1, SLCO4C1, SMAP2, SMARCD3, SMO, SMPDL3B, SNX21, SOCS2, SPACA6, SPAG4, SPATA2L, SPC24, SPC25, SPRY4, SPRYD4, SPTAN1, SRD5A1, SRGAP2, SRRM3, ST7L, STAR, STAU2, STK32C, STXBP5, TANGO6, TBC1D19, TBC1D31, TBL2, TBX18, TBXA2R, TEX19, TGFBR1, TGIF1, THEMIS2, THRB, TIGD1, TLCD3A, TLE2, TMEM107, TMEM167B, TMEM185B, TMEM67, TMEM87B, TMPRSS3, TMSB4X, TNFRSF12A, TNFRSF1A, TNRC18, TOR1AIP1, TPM4, TRAPPC12, TRDMT1, TRIB3, TRIM47, TRIM6, TRIM7, TRPV2, TSC22D2, TSC22D3, TTC32, TTC8, TTN, TUBB2B, TXNDC12, ULBP1, ULBP2, UQCC5, VASP, VIM, WDFY2, WDR27, WDR4, WT1, WWOX, XBP1, XPOT, XRCC1, ZBED1, ZC3H12D, ZCCHC14, ZDHHC11, ZDHHC14, ZDHHC2, ZNF142, ZNF275, ZNF334, ZNF521, ZNF594, ZXDC

Column: supp_M114.548651_jbc.M114.548651-1.xlsx-Upregulated_2_fold_n_788-GeneSymbol
Caption: Supplemental Data
Genes (560): ABHD5, ABTB1, ACADS, ACOX1, ACP5, ACSL6, ACTA1, ACTR5, ACYP2, ADCYAP1R1, ADD2, ADM, AHI1, AKT2, ALAS2, ALG13, ALG2, ALOX5, ALS2, AMN1, AMY1C, ANGPTL6, ANKH, ANKRD10, ANKRD28, AOC3, AP2A2, APEX2, APLNR, APOC1, APOC4, AQP1, ARF6, ARHGAP4, ARHGEF7, ARID1B, ARID4B, ARK2N, ARL3, ARL4D, ARRDC2, ARVCF, ASAH1, ASGR1, ASPRV1, ATG7, ATL2, ATMIN, ATP7A, BAAT, BANK1, BCAP29, BIRC3, BMP2K, BMPR2, BPGM, BPTF, BRME1, BRWD1, BSN, BTBD9, BTNL2, BTNL9, C18orf54, C1GALT1, C1S, C2CD3, C6orf52, CA5B, CABP7, CASD1, CASP7, CCDC22, CCDC7, CCDC88B, CCL25, CD163L1, CD209, CD244, CD36, CD59, CD83, CDKL3, CEBPE, CENPM, CFAP70, CFP, CHRD, CHST10, CHST2, CIB3, CITED2, CLDN11, CLDN4, CLEC18B, CLEC3B, CLEC4A, CLGN, CLTC, CMTM1, CNNM3, CNRIP1, COL11A2, COL18A1, COL6A2, CPEB1, CR1L, CR2, CREBBP, CRELD1, CRYGS, CRYM, CSF2RA, CTNND1, CTSB, CTSE, CTSF, CUL3, CYB5B, CYLD, CYP3A5, CYP3A7, CYRIA, DBF4, DBP, DDX54, DENND2C, DENND5B, DERL3, DHX58, DMAC1, DNAJA2, DNAJB13, DNAJB2, DNAJC25, DNM1L, DOCK4, DPF3, DQX1, EBI3, EEIG2, EID1, EIF2S2, EIF4E, ELK3, ELL2, ELOVL6, ELOVL7, ELP1, EMILIN2, ENAH, EPB41L5, EPB42, EPG5, ERAP2, ESS2, FAIM2, FAM181B, FAM209A, FAM219A, FANCA, FARP1, FAXDC2, FBXL17, FBXW2, FKBPL, FOXD4, FUT7, FYN, FZD7, G3BP1, GAPVD1, GARIN5B, GATA6, GATAD2A, GBP2, GCA, GCGR, GFOD1, GGCT, GIPR, GLCE, GLS, GNAZ, GNGT1, GNL1, GNRH2, GOLGA8A, GPCPD1, GPD2, GPLD1, GPNMB, GPR146, GTF3C4, GUCA1B, GXYLT1, HAL, HAUS3, HBA2, HBB, HBG1, HBZ, HDAC5, HESX1, HEXIM1, HEY1, HEYL, HFM1, HLTF, HMBS, HP, HPGD, HPR, HS1BP3, HSBP1, HSD11B2, HSD17B6, HSF2BP, HSPA1A, HSPA5, HTR7, IFIT1, IFIT1B, IFIT2, IFNAR1, IGSF1, IL12RB1, IL32, IL4I1, IL6ST, INSIG1, IPO9, IRF7, ITGA7, ITGB4, ITIH6, ITLN1, ITLN2, ITPK1, ITSN2, IVNS1ABP, KAT2B, KCNMB3, KCNS3, KDM6A, KHDRBS3, KIF26A, KLF4, KLF5, KLHDC8A, KLHL22, KLHL24, KLHL3, KLK6, LAMP2, LBH, LEAP2, LFNG, LGI2, LGI4, LHFPL6, LHX1, LILRB3, LIMD2, LINGO1, LRRC1, LRRC36, LRRC70, LSM3, LSMEM1, LTB4R, LYRM9, MACROD2, MAGI2, MAJIN, MALT1, MAN2A2, MAP2K3, MARCHF3, MED18, METTL9, MGARP, MIA3, MICALL2, MLF1, MLXIP, MRPL43, MS4A2, MS4A6A, MT-CO1, MTFR1, MTHFD2L, MVP, MYCL, MYLK, MYNN, MYO1A, MYT1, MZT2A, N4BP2L2, NATD1, NDUFC2, NEDD4L, NEFH, NETO2, NFASC, NFE2L3, NKX3-1, NLK, NLRP7, NPRL3, NPY1R, NR0B2, NR1D2, NR4A2, NSD2, NTRK1, NUAK2, NXPE3, NYNRIN, OAS3, OAT, OBSCN, OGFR, OOSP1, OR2W3, OTUD1, OVGP1, PAGE2, PAGE2B, PAGE4, PAK6, PDE1B, PDE2A, PDE5A, PDE6D, PDGFA, PDZK1IP1, PERP, PEX2, PFKFB2, PGAP1, PGLYRP4, PHF12, PHF20L1, PHKA1, PIGA, PITX1, PKD2L1, PLAC8L1, PLAT, PLCG2, PLEKHA7, PLPP4, PLPP5, PODXL, POLR1A, POLR2E, POPDC2, PPFIBP2, PPP1R14C, PPP6C, PRDM12, PRG2, PRG3, PRKAA1, PRR20B, PRR22, PRR5, PRSS57, PSMD9, PSME4, PSMF1, PTAR1, PTPRC, PTPRF, PURG, PXMP4, QSOX1, RAB6B, RABIF, RALGPS1, RAPGEF6, RAPH1, RASD1, RBM11, RBM17, RCBTB1, RDX, RECQL5, RELB, RER1, RGS16, RHCE, RHEB, RHOH, RHOU, RIMS4, RNF215, RPA1, RPAP2, RPS23, RPS29, RSPH14, RTL5, RTL9, RTN4R, RTP3, RTTN, S100A7, S100A8, S1PR3, SAP18, SAT1, SAXO6, SC5D, SCPEP1, SDCBP2, SEC31B, SEC61A2, SERF2, SETDB1, SH2B2, SH3YL1, SHLD1, SIDT2, SIRT5, SKA1, SLAMF1, SLC11A2, SLC25A37, SLC2A1, SLC2A4, SLC32A1, SLC39A10, SLC39A8, SLC4A1, SLC67A1, SLC6A19, SLC7A8, SLC8A1, SNPH, SNRK, SNRPE, SNX22, SORD, SORL1, SPATA2, SPECC1, SPINT2, SPNS2, SPTB, SPTLC1, SQOR, SRSF8, SSH1, STK10, STK38L, STPG4, STRA6, SULT4A1, SYCE2, SYNE2, SYTL4, TAC3, TAF5L, TANC2, TANGO2, TBC1D24, TBX2, TENT5C, TET2, TFDP3, TFRC, TGFB3, TGM1, TIAM1, TIMP4, TJP2, TKFC, TLCD4, TLE6, TMC5, TMCC2, TMEM200C, TMEM242, TMEM81, TMOD4, TMPO, TNFSF14, TNS1, TNS3, TP53RK, TPR, TPRX1, TRIM13, TRIM21, TRPV1, TSPAN14, TSPAN32, TSPAN7, TSPAN8, TTC19, TTLL1, TUFT1, TUG1, TXNDC15, TXNDC16, UGT1A6, UHMK1, UNKL, UQCR10, UQCRB, URB1, USP24, USP43, USP7, USP9X, UVRAG, VARS2, VLDLR, WASF3, WDR74, WHAMM, WIPI2, WNK4, YPEL1, YPEL2, ZC3HAV1, ZCWPW1, ZDHHC23, ZEB2, ZFAND2A, ZFP14, ZGLP1, ZMYND11, ZNF100, ZNF148, ZNF177, ZNF226, ZNF227, ZNF25, ZNF268, ZNF30, ZNF329, ZNF331, ZNF415, ZNF425, ZNF473, ZNF527, ZNF528, ZNF529, ZNF540, ZNF547, ZNF566, ZNF577, ZNF850, ZNF862, ZNRF1, ZSCAN32
